Source: Rummagene, which extracts columns of genes from supplementary tables. Genes are given as human symbols even where the study used another organism, and not in the table's order.

Genes (6): GMPPB HK2 GPI PMM2 MPI PMM1
Column: biology-15-00127.nxml-Table_1-Gene

Paper: PMC12837248
